Gene lists read by software from the paper's tables and supplementary files (Rummagene). Names were converted to human gene symbols, whatever the organism studied; row order is not kept.

Genes (18): ANXA5, ARHGDIA, FKBP4, GSTP1, HNRNPH1, HNRNPL, HSPA8, LDHB, NME1, OAT, PPIB, PRDX6, PSMA5, SOD1, STIP1, STOML2, TPT1, XRCC5
Column: JO2022-3605436.nxml--Protein_name
Caption: seventeen protein sites were downregulated. The information of the differential protein is listed in **Table 1**  Information of differential expressed proteins in curcumin-treated HCT-8/VCRPRDX6GSTP1FKBP4XRCC5ANXA5HNRNPLSTOML2TPT1HSPA8LDHBSTIP1TPI1PINME1SOD1ARHGDIAPSMA5OATPPIBHNRNPH1

Paper: PMC9061040
